Paper: PMC5838973
Gene lists read by software from the paper's tables and supplementary files (Rummagene). Names were converted to human gene symbols, whatever the organism studied; row order is not kept.

Column: 41431_2017_59_MOESM1_ESM.docx-2-Gene; 41431_2017_59_MOESM1_ESM.docx-3-Gene
Caption: two data sets, one for epigenetic and one for genetic association analysis (see Figure **S1**)  Supplementary Figures and tables
Genes (5): CACNA1C, EIF3B, OR2V2, SDK1, SKA2
